Gene lists read by software from the paper's tables and supplementary files (Rummagene). Names were converted to human gene symbols, whatever the organism studied; row order is not kept.

Genes (12): IL6 CXCL10 CXCL9 IL4 VEGFA CALCA IL5 IL10 CCL2 IL2 IL17A IL13
Column: Table1.DOCX-0-Supplemental_Table_1_Mean_SEM_concentration_pg_mL_of_cytokines_and_chemokines_from_the_broncheoalveolar_lavage_fluid_on_day_3_post-inoculation
Caption: Click here for additional data file

Paper: PMC4155801
